Paper: PMC8964418 (part 1 of 2)
Gene lists read by software from the paper's tables and supplementary files (Rummagene). Names were converted to human gene symbols, whatever the organism studied; row order is not kept.

Column: 42255_2022_552_MOESM6_ESM.xlsx-Subfile1-ENSG
Genes (2361): A1BG, A1CF, A2M, AADAC, AADAT, AAMDC, AASS, AATF, ABAT, ABCB11, ABCB7, ABCC6, ABCD3, ABCE1, ABHD10, ABHD14B, ABI1, ABLIM3, ABRACL, ACAA1, ACAA2, ACAD10, ACAD11, ACAD8, ACADL, ACADM, ACADS, ACADSB, ACADVL, ACAT1, ACAT2, ACBD3, ACBD4, ACBD5, ACIN1, ACLY, ACO1, ACO2, ACOT12, ACOT13, ACOT2, ACOX1, ACOX2, ACP1, ACP2, ACSF2, ACSL1, ACSL3, ACSL4, ACSL5, ACSM2A, ACSM2B, ACSM3, ACSM5, ACSS2, ACSS3, ACTB, ACTBL2, ACTG1, ACTN1, ACTN4, ACTR1A, ACTR1B, ACTR2, ACTR3, ACY1, ACYP2, ADAM10, ADAR, ADD1, ADH1A, ADH1B, ADH1C, ADH4, ADH5, ADH6, ADHFE1, ADI1, ADK, ADRM1, ADSL, AFG3L2, AFMID, AGA, AGFG2, AGL, AGMAT, AGPAT5, AGPS, AGRN, AGT, AGXT, AGXT2, AHCY, AHNAK, AHSA1, AHSG, AHSP, AIFM1, AIMP1, AIMP2, AK1, AK2, AK3, AK4, AKAP1, AKAP13, AKR1A1, AKR1B1, AKR1B10, AKR1C1, AKR1C2, AKR1C3, AKR1C4, AKR1D1, AKR7A2, AKR7A3, AKT1S1, ALAD, ALCAM, ALDH16A1, ALDH1A1, ALDH1A3, ALDH1B1, ALDH1L1, ALDH2, ALDH3A2, ALDH4A1, ALDH5A1, ALDH6A1, ALDH7A1, ALDH8A1, ALDH9A1, ALDOA, ALDOB, ALDOC, ALPL, ALYREF, AMACR, AMBP, AMDHD1, AMPD2, AMT, ANG, ANGPTL6, ANK1, ANKFY1, ANKRD18B, ANP32A, ANP32B, ANP32E, ANPEP, ANXA1, ANXA11, ANXA2, ANXA3, ANXA4, ANXA5, ANXA6, ANXA7, AOX1, AP1B1, AP1M1, AP2A1, AP2A2, AP2B1, AP2M1, APBB1IP, APCS, APEH, APEX1, API5, APMAP, APOA1, APOA2, APOA4, APOB, APOC1, APOC2, APOC3, APOD, APOE, APOH, APOL2, APPL1, APRT, ARCN1, ARF4, ARF5, ARF6, ARFGAP2, ARFGAP3, ARFIP1, ARG1, ARGLU1, ARHGAP1, ARHGDIA, ARHGDIB, ARHGEF1, ARHGEF10L, ARHGEF7, ARL1, ARL6IP1, ARPC1A, ARPC1B, ARPC2, ARPC3, ARPC4, ARPC5, ARPC5L, ARSA, ARSB, AS3MT, ASAH1, ASGR1, ASGR2, ASL, ASPDH, ASPH, ASRGL1, ASS1, ATG7, ATIC, ATL2, ATL3, ATOX1, ATP1A1, ATP1B1, ATP2A2, ATP6V1A, ATP6V1B2, ATP6V1C1, ATP6V1D, ATP6V1E1, ATP6V1F, ATP6V1G1, ATP6V1H, ATPAF2, AUH, AZGP1, BAG2, BAIAP2, BANF1, BAX, BCAS2, BCCIP, BCKDHA, BCKDHB, BCKDK, BCL2L1, BCL2L13, BCLAF1, BCO2, BCS1L, BDH2, BGN, BHMT, BHMT2, BID, BIN1, BIN2, BKGD, BLOC1S1, BLOC1S2, BLOC1S3, BLOC1S5, BLOC1S6, BLVRA, BLVRB, BPGM, BPHL, BPI, BPNT1, BRK1, BROX, BSDC1, BSG, BSN, BST1, BTF3, BTF3L4, BZW1, C11orf96, C12orf57, C19orf25, C1QA, C1QB, C1QBP, C1QC, C1R, C1RL, C1S, C3, C4BPA, C4BPB, C5, C6, C6orf120, C7, C8A, C8B, C8G, C8orf82, C9, CA1, CA2, CA3, CACYBP, CALD1, CALR, CALU, CAMK2D, CAMP, CAND1, CANX, CAP1, CAP2, CAPG, CAPN1, CAPN5, CAPNS1, CAPRIN1, CAPZA1, CAPZA2, CAPZB, CARHSP1, CARM1, CASK, CASP3, CASP4, CAST, CAT, CBR1, CBR4, CBX5, CBX8, CC2D1A, CCAR1, CCAR2, CCDC124, CCDC22, CCDC25, CCDC47, CCDC90B, CCDC93, CCS, CCT2, CCT3, CCT4, CCT5, CCT6A, CCT7, CCT8, CD14, CD163, CD2AP, CD300A, CD302, CD44, CD59, CD5L, CD74, CD99, CDA, CDC37, CDC42, CDC42BPB, CDC50A, CDC5L, CDH1, CDH2, CDV3, CEACAM1, CEACAM6, CEACAM8, CELF1, CENPV, CES2, CES3, CETN2, CFH, CFI, CFL1, CFL2, CFP, CGN, CGNL1, CHCHD1, CHCHD3, CHCHD4, CHCHD5, CHCHD6, CHCHD7, CHDH, CHMP1A, CHMP2A, CHMP3, CHMP4B, CHMP5, CHMP6, CHP1, CHTOP, CIAPIN1, CIRBP, CISD1, CISD2, CKAP4, CKB, CKM, CLEC3B, CLEC4G, CLIC2, CLIC4, CLMN, CLNS1A, CLPB, CLPP, CLPTM1, CLPX, CLTA, CLTB, CLTC, CLU, CLYBL, CMA1, CMAS, CMBL, CMC2, CMPK1, CMPK2, CNDP2, CNN2, CNN3, CNOT12, CNP, CNPY2, CNPY3, CNPY4, COA3, COA4, COA6, COASY, COL14A1, COL18A1, COL1A1, COL1A2, COL4A1, COL4A2, COL5A1, COL5A2, COL6A1, COL6A2, COL6A3, COL6A6, COLGALT1, COMMD10, COMMD3, COMMD6, COMMD8, COMMD9, COMT, COMTD1, COPA, COPB1, COPB2, COPE, COPG1, COPS2, COPS4, COPS5, COPS7A, COPS8, COPZ1, COQ3, COQ5, COQ6, COQ9, CORO1A, CORO1B, CORO1C, CORO2B, COTL1, COX4I1, COX5A, COX5B, COX6A1, COX6B1, COX6C, COX7A2, COX7C, COXFA4, CP, CPN2, CPNE1, CPNE3, CPOX, CPPED1, CPQ, CPS1, CPSF6, CPSF7, CPT1A, CPT2, CPVL, CRADD, CRAT, CREG1, CRELD1, CRK, CRKL, CRP, CRYAB, CRYL1, CRYM, CRYZ, CS, CSDE1, CSE1L, CSK, CSRP1, CSRP2, CST3, CSTA, CSTB, CTBS, CTH, CTNNA1, CTNNB1, CTNNBL1, CTNND1, CTSA, CTSB, CTSC, CTSD, CTSG, CTSL, CTSS, CTSZ, CTTN, CUL3, CUL5, CXCL12, CYB5A, CYB5B, CYB5R1, CYB5R3, CYBB, CYC1, CYCS, CYP1A2, CYP27A1, CYP2B6, CYP2C8, CYP2C9, CYP2E1, CYP3A4, CYP4F11, CYP4F2, CYP4F3, CYP4F8, CYP8B1, D2HGDH, DAD1, DAG1, DAP, DAP3, DAZAP1, DBI, DBNL, DBT, DCAF11, DCAF8, DCN, DCPH1, DCTD, DCTN1, DCTN2, DCTN4, DCUN1D1, DCXR, DDAH1, DDB1, DDI2, DDOST, DDRGK1, DDX1, DDX17, DDX18, DDX21, DDX5, DDX6, DECR1, DEK, DENR, DES, DHCR24, DHCR7, DHPS, DHRS1, DHRS7, DHTKD1, DHX8, DHX9, DIABLO, DIAPH1, DLAT, DLD, DLG1, DLST, DMD, DMGDH, DMTN, DNAJA1, DNAJA2, DNAJB11, DNAJB9, DNAJC11, DNAJC3, DNAJC8, DNASE2, DNLZ, DNM1L, DNM2, DNPEP, DNPH1, DOCK9, DPP3, DPP7, DPT, DPY30, DPYD, DPYS, DPYSL2, DRG1, DSG2, DSP, DSTN, DTNBP1, DTX3L, DTYMK, DUSP23, DUSP3, DYNC1H1, DYNLT1, DYSF, EBP, ECE1, ECH1, ECHDC1, ECHDC2, ECHDC3, ECHS1, ECI1, ECI2, EDEM2, EDEM3, EDF1, EEA1, EEF1A1, EEF1B2, EEF1E1, EEF1G, EEF2, EEFSEC, EEPD1, EFCAB5, EFEMP1, EFHD1, EFHD2, EGFR, EHD1, EHD2, EHD3, EHD4, EHHADH, EIF1, EIF1AX, EIF1B, EIF2A, EIF2AK2, EIF2B2, EIF2B5, EIF2S1, EIF2S2, EIF2S3, EIF3A, EIF3B, EIF3D, EIF3G, EIF3H, EIF3I, EIF3J, EIF3K, EIF3L, EIF3M, EIF4A1, EIF4A2, EIF4B, EIF4E, EIF4G1, EIF4G2, EIF4H, EIF5, EIF5B, EIF6, ELAVL1, EMC10, EMC2, EMD, EMILIN1, EML4, ENAH, ENO1, ENO2, ENO3, ENPEP, ENPP1, ENPP4, ENTPD5, EPB41, EPDR1, EPHX1, EPHX2, EPN1, EPS15, EPS15L1, EPS8L2, EPX, ERAP1, ERC1, ERH, ERI3, ERLIN1, ERLIN2, ERP29, ERP44, ESD, ESYT1, ETFA, ETFB, ETFDH, ETHE1, ETNPPL, EVL, EWSR1, EXOC1, EXOC2, EXOC7, EZR, F11, F11R, F12, F13A1, F2, F9, FABP1, FABP3, FABP5, FADD, FAF2, FAH, FAHD1, FAM114A1, FAM114A2, FAM120A, FAM162A, FAM3C, FARP1, FARSA, FARSB, FAS, FASN, FAU, FBLN1, FBN1, FBP1, FBP2, FCGR3A, FCGRT, FCHO2, FDPS, FDX1, FDXR, FECH, FERMT2, FERMT3, FGA, FGB, FGG, FGGY, FGL1, FH, FHL1, FHL2, FIS1, FKBP11, FKBP15, FKBP1A, FKBP2, FKBP3, FKBP4, FKBP5, FLII, FLNA, FLNB, FLOT2, FMO3, FMO5, FMR1, FN1, FN3K, FN3KRP, FNDC3A, FOLR2, FSCN1, FTCD, FTH1, FTL, FTO, FUBP1, FUBP3, FUCA1, FUOM, FUS, FXN, FXR1, G3BP1, G3BP2, G6PC1, GAA, GADD45GIP1, GALE, GALK1, GALK2, GALM, GALNS, GALNT2, GALT, GAMT, GANAB, GAPDH, GAR1, GATC, GATM, GBE1, GBP1, GC, GCA, GCDH, GCHFR, GCK, GCKR, GCLC, GCLM, GCSH, GDA, GDI2, GFER, GFM1, GFPT1, GGACT, GGCT, GGCX, GGH, GGT5, GIMAP4, GIPC2, GIT2, GK, GLB1, GLDC, GLG1, GLO1, GLOD4, GLRX, GLRX3, GLRX5, GLTP, GLUD1, GLUD2, GLUL, GLYAT, GLYATL1, GLYCTK, GLYR1, GMDS, GMFB, GMPPA, GMPPB, GMPR, GMPR2, GNAI2, GNB1, GNB2, GNG12, GNG5, GNMT, GNPNAT1, GNS, GOLGA4, GOLGA6L2, GOLPH3, GOLPH3L, GORASP2, GOSR1, GOT1, GOT2, GPD1, GPHN, GPI, GPNMB, GPS1, GPT, GPX1, GPX2, GPX3, GRB2, GRHPR, GRN, GRPEL1, GRSF1, GSN, GSR, GSS, GSTA1, GSTA2, GSTK1, GSTM1, GSTM2, GSTM3, GSTO1, GSTP1, GSTZ1, GTF2F1, GTPBP1, GUK1, GUSB, GYPA, GYS1, GYS2, H6PD, HAAO, HABP2, HACD3, HACL1, HACL2, HADH, HADHA, HADHB, HAGH, HAL, HAO1, HBB, HBD, HBG1, HBG2, HBQ1, HBS1L, HBZ, HCK, HCLS1, HDAC6, HDDC3, HDGF, HDHD3, HDLBP, HEBP1, HEBP2, HEXA, HEXB, HGD, HGS, HIBADH, HIBCH, HIGD1A, HIGD2A, HINT1, HINT2, HIP1, HK1, HKDC1, HLA-B, HLA-C, HLCS, HMGA1, HMGB1, HMGB2, HMGB3, HMGCL, HMGCS1, HMGCS2, HMOX1, HNF1A, HNMT, HNRNPA0, HNRNPA2B1, HNRNPA3, HNRNPAB, HNRNPC, HNRNPD, HNRNPDL, HNRNPF, HNRNPH1, HNRNPH2, HNRNPH3, HNRNPK, HNRNPL, HNRNPM, HNRNPR, HNRNPU, HNRNPUL1, HNRNPUL2, HOOK1, HOOK3, HP, HP1BP3, HPD, HPGD, HPR, HPRT1, HPX, HRG, HS1BP3, HSBP1, HSCB, HSD11B1, HSD17B10, HSD17B11, HSD17B13, HSD17B2, HSD17B4, HSD17B6, HSD3B7, HSDL2, HSP90AA1, HSP90AB1, HSP90B1, HSPA13, HSPA2, HSPA4, HSPA4L, HSPA5, HSPA8, HSPA9, HSPB1, HSPB6, HSPD1, HSPE1, HSPG2, HTATIP2, HTRA2, HUWE1, IAH1, IARS2, ICAM1, IDE, IDH1, IDH2, IDH3A, IDH3B, IDI1, IDNK, IFI16, IFI30, IFI35, IFIT1, IFIT2, IFIT3, IFIT5, IFT27, IGBP1, IGF2BP2, IGF2R, IGFBP7, IGLL5, IKBIP, IL1RN, ILF2, ILF3, ILK, IMMT, IMPDH2, INF2, INHBC, INHBE, INPP1, INSR, IPO5, IPO7, IPO9, IQGAP1, IQGAP2, IRF3, IRGQ, ISCU, ISG15, ISOC1, ISOC2, IST1, ITGA1, ITGA2B, ITGA5, ITGA6, ITGAM, ITGAV, ITGB1, ITGB2, ITGB3, ITGB5, ITIH1, ITIH2, ITIH3, ITIH4, ITPA, ITPR2, IVD, KATNAL2, KCMF1, KHDRBS1, KHK, KHSRP, KIF13B, KIF5B, KLC1, KLC4, KLKB1, KMO, KNG1, KPNA3, KPNA4, KPNB1, KRT18, KTN1, KXD1, KYNU, L2HGDH, LACTB, LACTB2, LAMA5, LAMB2, LAMC1, LAMP1, LAMP2, LAMTOR1, LAMTOR2, LAMTOR3, LAMTOR5, LANCL1, LAP3, LARP1, LARP4, LARP7, LASP1, LBP, LCN2, LCP1, LDB3, LDHA, LDHD, LEMD2, LETM1, LGALS1, LGALS3, LGALS3BP, LGALS4, LGALS9, LGMN, LHPP, LIN7C, LIPA, LLPH, LMAN1, LMAN2, LMAN2L, LMCD1, LMNA, LMNB1, LMNB2, LONP1, LPA, LPCAT3, LPP, LRG1, LRP1, LRPAP1, LRPPRC, LRRC47, LRRC59, LRRFIP1, LSM3, LSM4, LSM5, LSM6, LSM7, LSM8, LSR, LSS, LTA4H, LTF, LUC7L3, LUM, LXN, LYPLA1, LYPLA2, LYPLAL1, LYRM7, LYZ, LZIC, M6PR, MACF1, MAGOH, MAGT1, MAN1A1, MAN2A1, MAN2B1, MAN2B2, MANF, MAOA, MAOB, MAP1S, MAP2K1, MAP2K2, MAP2K3, MAP4, MAPK1, MAPK14, MAPRE1, MAPRE2, MARCO, MAT1A, MAT2B, MAVS, MB, MBL2, MBNL1, MBNL2, MCCC1, MCCC2, MCEE, MCFD2, MCTS1, MDH1, MDH2, MDP1, ME1, MEAF6, MECP2, MECR, METAP1, METAP2, MFAP2, MFAP4, MFAP5, MFF, MGLL, MGMT, MGST1, MIA3, MIEN1, MINPP1, MIX23, MLEC, MLIP, MLKL, MLYCD, MMAA, MMAB, MMGT1, MMP8, MMP9, MNDA, MOCS1, MOGS, MPHOSPH10, MPI, MPO, MPP1, MPST, MRC1, MRFAP1, MRPL1, MRPL11, MRPL12, MRPL14, MRPL15, MRPL27, MRPL28, MRPL30, MRPL40, MRPL41, MRPL43, MRPL48, MRPL49, MRPL50, MRPL51, MRPL52, MRPL53, MRPL54, MRPL55, MRPL57, MRPS12, MRPS16, MRPS18C, MRPS22, MRPS23, MRPS25, MRPS26, MRPS27, MRPS28, MRPS31, MRPS33, MRPS35, MRPS7, MRRF, MSN, MSRA, MSRB2, MT1H, MT1X, MTA2, MTAP, MTARC1, MTARC2, MTCH2, MTDH, MTHFD1, MTHFS, MTIF3, MTOR, MTPN, MTTP, MTX2, MVD, MVK, MVP, MX1, MYBBP1A, MYCBP, MYDGF, MYG1, MYH10, MYH14, MYH9, MYL12A, MYL12B, MYL6, MYL9, MYLK, MYO18A, MYO1B, MYO1C, MZB1, NAA10, NAAA, NACA, NADK2, NAGA, NAGK, NAGLU, NAMPT, NANS, NAP1L1, NAPA, NAPG, NASP, NAT1, NAT2, NAT8, NCALD, NCF2, NCKAP1, NCLN, NDRG1, NDRG2, NDUFA12, NDUFA2, NDUFA5, NDUFA8, NDUFA9, NDUFAB1, NDUFAF4, NDUFB10, NDUFB11, NDUFB4, NDUFB6, NDUFB7, NDUFB9, NDUFS1, NDUFS2, NDUFS3, NDUFS4, NDUFS5, NDUFS6, NDUFS7, NDUFS8, NDUFV1, NDUFV2, NDUFV3, NEK9, NENF, NFATC4, NFIC, NFU1, NGDN, NHERF1, NHERF2, NHLRC3, NHP2, NID1, NINJ1, NIPSNAP1, NIPSNAP3A, NIT1, NIT2, NME3, NMT1, NNMT, NNT, NOL3, NOLC1, NONO, NOP10, NOP56, NOP58, NPC2, NPEPPS, NPLOC4, NPM1, NPM3, NQO2, NRAS, NSDHL, NSFL1C, NSUN2, NT5C, NT5C3A, NT5DC1, NT5E, NUBP1, NUBP2, NUBPL, NUCB1, NUCLEOLIN, NUDC, NUDT16, NUDT21, NUDT5, NUDT9, NUMA1, NUP54, NUP62, NUP93, NUTF2, OAS2, OAS3, OCIAD1, OCIAD2, OGDH, OGDHL, OGN, OLA1, OPA1, OPLAH, ORM1, ORM2, OS9, OSBP, OSTC, OSTF1, OSTM1, OTC, OTUB1, OVCA2, OXSR1, P4HA1, P4HB, PA2G4, PABPC1, PACSIN2, PACSIN3, PAFAH1B2, PAFAH1B3, PAH, PAICS, PAK2, PALM, PALM3, PALMD, PAPSS2, PARK7, PARP1, PARVA, PBLD, PBXIP1, PC, PCBD1, PCBD2, PCBP1, PCBP2, PCCA, PCCB, PCDH1, PCDH9, PCK1, PCK2, PCMT1, PCNA, PCNP, PCYOX1, PCYT1A, PCYT2, PDAP1, PDCD4, PDCD5, PDCD6, PDCD6IP, PDHA1, PDHB, PDHX, PDIA3, PDIA4, PDIA5, PDIA6, PDLIM1, PDLIM2, PDLIM3, PDLIM5, PDXK, PDXP, PDZK1, PEA15, PEBP1, PECR, PEF1, PEPD, PEX14, PEX19, PFDN1, PFDN2, PFDN4, PFDN5, PFKL, PFN1, PGAM1, PGAM5, PGD, PGK1, PGLS, PGLYRP1, PGM1, PGM2, PGM3, PGRMC1, PGRMC2, PHB1, PHB2, PHF5A, PHGDH, PHKA2, PHPT1, PHYH, PHYHD1, PICALM, PIK3AP1, PIN1, PIN4, PIP, PIP4K2A, PIP4K2C, PIPOX, PIR, PITHD1, PITPNA, PITPNB, PITRM1, PKM, PKP2, PLA2G12B, PLA2G2A, PLBD2, PLD3, PLEC, PLEKHA6, PLG, PLIN2, PLIN3, PLIN4, PLS1, PLS3, PLXNB2, PML, PMM2, PMPCA, PMPCB, PMVK, PNP, PNPLA6, PNPO, PNPT1, POFUT1, POLDIP2, POLR2D, POLR2H, POLR2I, PON1, PON2, PON3, POR, POTEE, PPA1, PPA2, PPBP, PPCS, PPFIA1, PPFIBP1, PPFIBP2, PPIA, PPIB, PPID, PPIF, PPIH, PPIL3, PPL, PPM1A, PPM1B, PPM1F, PPM1G, PPP1CB, PPP1R12A, PPP1R7, PPP2R1A, PPP2R2A, PPP3R1, PPP5C, PPP6C, PPP6R2, PPP6R3, PPT1, PRCP, PRDX1, PRDX2, PRDX3, PRDX4, PRDX5, PRDX6, PREB, PRELP, PREP, PRG4, PRKAA1, PRKAB2, PRKAG1, PRKAR1A, PRKAR2A, PRKCA, PRKCSH, PRKDC, PRKRA, PRMT5, PRODH2, PROS1, PROX1, PRPF19, PRPF40A, PRPS1, PRPS2, PRPSAP1, PRPSAP2, PSAP, PSAT1, PSIP1, PSMA1, PSMA3, PSMA4, PSMA5, PSMA6, PSMA7, PSMB1, PSMB10, PSMB2, PSMB4, PSMB5, PSMB6, PSMB7, PSMC1, PSMC2, PSMC3, PSMC5, PSMC6, PSMD1, PSMD10, PSMD11, PSMD12, PSMD13, PSMD14, PSMD2, PSMD3, PSMD4, PSMD5, PSMD6, PSMD7, PSMD8, PSMD9, PSME1, PSME2, PSME3, PSMF1, PSPC1, PTBP1, PTGDS, PTGES2, PTGES3, PTGFRN, PTGR1, PTGR2, PTPN11, PTPN6, PTRH2, PTRHD1, PTTG1IP, PURA, PUS1, PXN, PYCARD, PYGB, PYGL, QDPR, QKI, QPRT, RAB10, RAB13, RAB14, RAB18, RAB1A, RAB1B, RAB21, RAB2A, RAB35, RAB43, RAB5A, RAB5B, RAB5C, RAB7A, RAB8A, RAB8B, RAB9A, RABIF, RAC1, RAC2, RAD23A, RAD23B, RAD50, RAI14, RALB, RALY, RAN, RANBP1, RAP1A, RAP1B, RAP1GDS1, RAP2B, RAP2C, RBBP7, RBBP9, RBM14, RBM25, RBM3, RBM39, RBM7, RBM8A, RBMX, RBMXL1, RBP1, RBP4, RBP5, RBX1, RCC1, RCN1, RCN2, RDH11, RDH16, RDX, RECQL, REEP6, REPS1, RER1, RETN, RETSAT, REXO2, RGN, RHEB, RHOA, RHOB, RHOC, RHOG, RIGI, RMDN1, RMDN2, RMDN3, RNASE1, RNASE2, RNASE3, RNASE6, RNASET2, RNPEP, ROCK1, RPA1, RPA2, RPA3, RPE, RPL10, RPL10A, RPL11, RPL12, RPL13, RPL13A, RPL14, RPL15, RPL17, RPL18, RPL18A, RPL19, RPL21, RPL22, RPL22L1, RPL23, RPL23A, RPL24, RPL27, RPL27A, RPL28, RPL29, RPL3, RPL30, RPL31, RPL32, RPL34, RPL35, RPL35A, RPL36, RPL37A, RPL38, RPL4, RPL5, RPL6, RPL7, RPL8, RPLP0, RPLP1, RPLP2, RPN1, RPN2, RPRD1B, RPS10, RPS11, RPS12, RPS13, RPS14, RPS15, RPS15A, RPS16, RPS17, RPS19, RPS2, RPS20, RPS21, RPS23, RPS24, RPS26, RPS27, RPS27L, RPS28, RPS29, RPS3, RPS3A, RPS4X, RPS5, RPS6, RPS7, RPS8, RPSA, RRAS, RRAS2, RRBP1, RSU1, RTCA, RTCB, RTN3, RTN4, RUFY1, RUVBL2, RWDD1, S100A1, S100A10, S100A11, S100A12, S100A13, S100A16, S100A4, S100A6, S100A7, S100A8, S100A9, S100B, S100P, SAA1, SAA2, SAA4, SAE1, SAFB, SAMHD1, SAMM50, SAP18, SAR1A, SAR1B, SARAF, SARDH, SARNP, SASH3, SAT2, SBDS, SCARB2, SCCPDH, SCFD1, SCLY, SCO1, SCOC, SCP2, SCPEP1, SDF2, SDF2L1, SDF4, SDHA, SDHAF2, SDHB, SDR39U1, SDSL, SEC13, SEC14L2, SEC22B, SEC23A, SEC23IP, SEC24D, SEC31A, SEC61G, SEC62, SEC63, SEH1L, SEL1L, SELENBP1, SEPHS2, SERBP1, SERPINA1, SERPINB1, SERPINB6, SERPINB9, SERPINC1, SERPINE1, SERPINE2, SERPINF1, SERPING1, SERPINH1, SETD7, SF1, SF3A1, SF3A2, SF3A3, SF3B1, SF3B2, SF3B4, SF3B5, SF3B6, SFPQ, SFXN1, SGTA, SH3BGRL, SH3BGRL2, SH3BGRL3, SH3D19, SH3GL1, SH3GLB2, SHMT1, SHMT2, SHPK, SHROOM1, SIAE, SIRT2, SIRT5, SKP1, SLC12A7, SLC25A10, SLC25A11, SLC25A13, SLC25A3, SLC25A4, SLC25A5, SLC27A2, SLC27A5, SLC2A1, SLC2A2, SLC30A1, SLC39A14, SLC3A2, SLC44A1, SLC4A1, SLIRP, SMAD4, SMARCA5, SMARCC1, SMARCC2, SMC1A, SMPDL3A, SMU1, SNAP23, SNAP29, SNAPIN, SNCA, SND1, SNRNP200, SNRNP70, SNRPA, SNRPA1, SNRPB2, SNRPD1, SNRPD2, SNRPD3, SNRPG, SNTB1, SNX1, SNX2, SNX3, SNX5, SNX6, SNX9, SOD1, SOD3, SON, SORBS1, SORBS2, SORD, SOWAHC, SP100, SPAG9, SPARC, SPATS2L, SPR, SPRYD4, SPTA1, SPTAN1, SPTB, SPTBN1, SPTBN2, SQSTM1, SRI, SRP14, SRP19, SRP54, SRP68, SRP72, SRP9, SRPRB, SRRM1, SRRM2, SRRT, SRSF1, SRSF10, SRSF2, SRSF3, SRSF4, SRSF5, SRSF7, SRSF9, SRXN1, SSB, SSR1, SSR4, ST13, ST6GAL1, STARD10, STARD5, STAT1, STAT3, STAT6, STAU1, STEAP3, STIM1, STIP1, STK10, STK24, STK4, STOM, STOML2, STRAP, STT3A, STT3B, STX12, STX4, STX7, STX8, SUB1, SUCLG1, SUCLG2, SUGCT, SUGT1, SULT1A1, SULT1A2, SULT1B1, SULT2A1, SUMF1, SUMF2, SUN2, SUOX, SYAP1, SYNCRIP, SYNE2, SYNJ2BP, SYNPO, SYTL4, TACO1, TAF10, TAGLN, TAGLN2, TALDO1, TARDBP, TATDN1, TATDN3, TAX1BP3, TBC1D10A, TBCA, TBCB, TBL2, TCF7L1, TCOF1, TCP1, TEKT5, TES, TF, TFAM, TFG, TFR2, TGFB1I1, TGFBI, TGM2, THBD, THNSL1, THOP1, THRAP3, THUMPD1, THY1, THYN1, TIMCC, TIMM10, TIMM13, TIMM44, TIMM50, TIMM8A, TIMM8B, TIMM9, TIMP1, TINAGL1, TJP2, TKT, TLN1, TM9SF2, TM9SF4, TMED10, TMED2, TMED5, TMED9, TMEM126A, TMEM192, TMEM205, TMEM256, TMEM263, TMOD1, TMOD3, TMPO, TMPRSS15, TMSB4X, TMT1A, TMT1B, TMX1, TNC, TNPO1, TNS1, TOLLIP, TOM1, TOM1L1, TOM1L2, TOMM20, TOMM22, TOMM5, TOP1, TOR1AIP1, TOR1AIP2, TOR1B, TP53BP1, TP53I3, TPD52, TPD52L1, TPD52L2, TPI1, TPM1, TPM3, TPM4, TPMT, TPP1, TPP2, TPPP, TPR, TPT1, TRA2B, TRADD, TRAP1, TRAPPC3, TRAPPC6B, TRIAP1, TRIM21, TRIM25, TRIM28, TRIM58, TRIP10, TRMT10C, TRMT112, TRNT1, TSFM, TSLIG3A, TSLIG3B, TSN, TSNAX, TST, TSTD1, TTC1, TTC36, TTC38, TTC9C, TTLL12, TTR, TUBA1B, TUBA1C, TUBA4A, TUBB4A, TUBB4B, TUBB6, TUFM, TWF2, TXLNA, TXN, TXN2, TXNDC12, TXNDC17, TXNDC5, TXNL1, TYMP, U2AF2, U2SURP, UAP1, UBA1, UBA2, UBA5, UBAC1, UBAP2L, UBE2B, UBE2G1, UBE2G2, UBE2I, UBE2K, UBE2L3, UBE2L6, UBE2N, UBE2V1, UBE2V2, UBE2Z, UBE4A, UBFD1, UBQLN1, UBR4, UBTF, UBXN1, UCHL3, UFC1, UFL1, UFM1, UFSP2, UGDH, UGGT1, UGP2, UGT1A1, UGT1A6, UGT2B4, UGT2B7, UMPS, UPB1, UQCRB, UQCRC1, UQCRC2, UQCRFS1, UQCRH, UQCRQ, URM1, UROC1, UROD, USO1, USP14, USP15, USP5, USP7, UTRN, VAPA, VAPB, VASP, VAT1, VBP1, VCL, VCP, VDAC1, VDAC2, VDAC3, VIL1, VIM, VKORC1, VPS25, VPS28, VPS29, VPS35, VPS4B, VTA1, VTN, VWA5A, VWA8, VWF, WASF2, WDR1, WDR44, XDH, XPNPEP3, XPO1, XRCC5, XRCC6, XRN2, XYLB, YAP1, YBX1, YKT6, YWHAB, YWHAG, YWHAH, YWHAQ, YWHAZ, ZC3H14, ZC3H15, ZC3H18, ZC3H7B, ZDHHC13, ZFP36L1, ZNF207, ZNF326, ZNF706, ZPR1, ZW10, ZYX
